Gene lists read by software from the paper's tables and supplementary files (Rummagene). Names were converted to human gene symbols, whatever the organism studied; row order is not kept.

Genes (13): TXNRD1, ALDH4A1, COASY, SLC25A15, RRM1, SLC25A2, SLC25A19, SLC37A1, BCKDHA, SLC25A10, NSF, DLST, TYMP
Column: 41467_2017_555_MOESM2_ESM.xlsx-gMCSs-Unnamed_1
Caption: obtained (in different cell lines) that are in agreement with Achilles data (Supplementary Data **1**)  Supplementary Data 1

Genes (16): SUCLG2, UPP2, RRM1, UPP1, ALDH4A1, SLC25A15, SLC29A2, UPB1, SLC25A19, SLC25A10, NSF, SLC25A2, SUCLA2, GUK1, COASY, SLC37A1
Column: 41467_2017_555_MOESM2_ESM.xlsx-gMCSs-Unnamed_3
Caption: obtained (in different cell lines) that are in agreement with Achilles data (Supplementary Data **1**)  Supplementary Data 1

Genes (18): SLC25A19, GUK1, SUCLG2, GAMT, TYMP, COASY, ALDH4A1, SUCLA2, UPP1, ARG1, ARG2, DPYD, UPP2, NSF, SLC25A10, SLC37A1, RRM1, SLC29A2
Column: 41467_2017_555_MOESM2_ESM.xlsx-gMCSs-Unnamed_5
Caption: obtained (in different cell lines) that are in agreement with Achilles data (Supplementary Data **1**)  Supplementary Data 1

Genes (17): SLC25A19, COASY, UPP1, MMUT, FAH, HMGCS2, UPP2, ACAT2, SLC37A1, RRM1, DPYS, SLC25A10, OGDH, GUK1, DPYD, SLC29A2, NSF
Column: 41467_2017_555_MOESM2_ESM.xlsx-gMCSs-Unnamed_7
Caption: obtained (in different cell lines) that are in agreement with Achilles data (Supplementary Data **1**)  Supplementary Data 1

Genes (17): SLC25A1, SDHB, SLC25A15, DLST, ABAT, HMGCS1, RRM1, SLC25A10, MMUT, ATP5MF, SLC37A1, SLC25A2, HMGCS2, COASY, SLC25A19, NSF, ALDH4A1
Column: 41467_2017_555_MOESM2_ESM.xlsx-gMCSs-Unnamed_9
Caption: obtained (in different cell lines) that are in agreement with Achilles data (Supplementary Data **1**)  Supplementary Data 1

Genes (18): HMGCS1, SDHB, RRM1, SLC25A15, HIBADH, HMGCS2, SLC13A2, NSF, ALDH4A1, ATP5MF, SLC25A2, OGDH, SLC25A19, SLC25A10, COASY, ABAT, SLC37A1, UPB1
Column: 41467_2017_555_MOESM2_ESM.xlsx-gMCSs-Unnamed_11
Caption: obtained (in different cell lines) that are in agreement with Achilles data (Supplementary Data **1**)  Supplementary Data 1

Genes (16): SLC13A2, RRM1, NSF, SLC25A19, SDHB, HMGCS1, ALDH5A1, SLC25A2, SLC37A1, SLC25A10, MMUT, HMGCS2, COASY, SLC25A15, OGDH, ALDH4A1
Column: 41467_2017_555_MOESM2_ESM.xlsx-gMCSs-Unnamed_13
Caption: obtained (in different cell lines) that are in agreement with Achilles data (Supplementary Data **1**)  Supplementary Data 1

Genes (14): SLC37A1, SLC13A2, SLC25A2, SDHB, ABAT, SLC25A1, SLC25A10, NSF, RRM1, ATP5F1D, COASY, ALDH4A1, SLC25A15, SLC25A19
Column: 41467_2017_555_MOESM2_ESM.xlsx-gMCSs-Unnamed_15
Caption: obtained (in different cell lines) that are in agreement with Achilles data (Supplementary Data **1**)  Supplementary Data 1

Genes (38): ATP5F1D, ACADSB, COASY, IVD, SLC25A11, CYP24A1, CAT, COQ3, PYCR1, SLC25A15, HSD3B1, ALDH4A1, UQCRC2, CYP11A1, HSD3B2, GCDH, BCKDHA, UPB1, GSR, RRM1, PCCA, SLC37A1, COX7A1, AQP8, SLC25A10, BCAT2, FPGS, PC, AMT, SLC25A19, AGXT2, ETNPPL, SLC25A2, OGDH, SDHC, CYP27A1, NSF, ABAT
Column: 41467_2017_555_MOESM2_ESM.xlsx-gMCSs-Unnamed_17
Caption: obtained (in different cell lines) that are in agreement with Achilles data (Supplementary Data **1**)  Supplementary Data 1

Genes (14): SLC25A2, ABAT, COASY, ATP5MF, SDHC, SLC13A2, SLC25A10, RRM1, SLC37A1, ALDH4A1, SLC25A15, SLC25A19, ATP5F1E, SDHB
Column: 41467_2017_555_MOESM2_ESM.xlsx-gMCSs-Unnamed_19
Caption: obtained (in different cell lines) that are in agreement with Achilles data (Supplementary Data **1**)  Supplementary Data 1

Genes (7): RRM1, DTYMK, NME4, NME6, NT5M, SLC25A19, GUK1
Column: 41467_2017_555_MOESM2_ESM.xlsx-Genes_in_MCSs-Unnamed_1
Caption: obtained (in different cell lines) that are in agreement with Achilles data (Supplementary Data **1**)  Supplementary Data 1

Genes (6): GUK1, RRM1, DTYMK, SLC25A19, NME4, NME6
Column: 41467_2017_555_MOESM2_ESM.xlsx-Genes_in_MCSs-Unnamed_3
Caption: obtained (in different cell lines) that are in agreement with Achilles data (Supplementary Data **1**)  Supplementary Data 1

Genes (7): GUK1, NME6, SLC25A19, NME4, DTYMK, RRM1, TK2
Column: 41467_2017_555_MOESM2_ESM.xlsx-Genes_in_MCSs-Unnamed_5
Caption: obtained (in different cell lines) that are in agreement with Achilles data (Supplementary Data **1**)  Supplementary Data 1

Genes (6): NME4, SLC25A19, RRM1, DTYMK, NME6, TK2
Column: 41467_2017_555_MOESM2_ESM.xlsx-Genes_in_MCSs-Unnamed_7
Caption: obtained (in different cell lines) that are in agreement with Achilles data (Supplementary Data **1**)  Supplementary Data 1

Genes (6): NME6, NT5M, DTYMK, NME4, SLC25A19, RRM1
Column: 41467_2017_555_MOESM2_ESM.xlsx-Genes_in_MCSs-Unnamed_9
Caption: obtained (in different cell lines) that are in agreement with Achilles data (Supplementary Data **1**)  Supplementary Data 1

Genes (5): SLC25A15, ATP5MF, SLC25A1, ABAT, SLC25A19
Column: 41467_2017_555_MOESM2_ESM.xlsx-Max_Expressed_Gene_Achilles-Unnamed_5
Caption: obtained (in different cell lines) that are in agreement with Achilles data (Supplementary Data **1**)  Supplementary Data 1

Genes (6): ALDH4A1, SLC25A19, SLC25A15, ABAT, SDHB, COASY
Column: 41467_2017_555_MOESM2_ESM.xlsx-Max_Expressed_Gene_Achilles-Unnamed_6
Caption: obtained (in different cell lines) that are in agreement with Achilles data (Supplementary Data **1**)  Supplementary Data 1

Genes (7): ALDH4A1, SDHB, COASY, ALDH5A1, SLC25A15, NSF, SLC25A19
Column: 41467_2017_555_MOESM2_ESM.xlsx-Max_Expressed_Gene_Achilles-Unnamed_7
Caption: obtained (in different cell lines) that are in agreement with Achilles data (Supplementary Data **1**)  Supplementary Data 1

Genes (6): SLC25A1, SLC25A15, ABAT, COASY, SDHB, SLC25A19
Column: 41467_2017_555_MOESM2_ESM.xlsx-Max_Expressed_Gene_Achilles-Unnamed_8
Caption: obtained (in different cell lines) that are in agreement with Achilles data (Supplementary Data **1**)  Supplementary Data 1

Genes (6): SLC25A19, COASY, NSF, OGDH, ALDH4A1, SLC25A15
Column: 41467_2017_555_MOESM2_ESM.xlsx-Max_Expressed_Gene_Achilles-Unnamed_9
Caption: obtained (in different cell lines) that are in agreement with Achilles data (Supplementary Data **1**)  Supplementary Data 1

Genes (6): ABAT, ATP5F1E, ALDH4A1, SLC25A19, COASY, SLC25A15
Column: 41467_2017_555_MOESM2_ESM.xlsx-Max_Expressed_Gene_Achilles-Unnamed_10
Caption: obtained (in different cell lines) that are in agreement with Achilles data (Supplementary Data **1**)  Supplementary Data 1

Genes (5): SLC25A19, SLC25A15, ALDH4A1, DLST, COASY
Column: 41467_2017_555_MOESM2_ESM.xlsx-Max_Expressed_Gene_Achilles-Unnamed_11
Caption: obtained (in different cell lines) that are in agreement with Achilles data (Supplementary Data **1**)  Supplementary Data 1

Genes (6): SLC25A19, MMUT, HMGCS2, ACAT2, FAH, COASY
Column: 41467_2017_555_MOESM2_ESM.xlsx-Max_Expressed_Gene_Achilles-Unnamed_14
Caption: obtained (in different cell lines) that are in agreement with Achilles data (Supplementary Data **1**)  Supplementary Data 1

Genes (6): MMUT, COASY, HMGCS1, SLC25A19, DLST, HMGCS2
Column: 41467_2017_555_MOESM2_ESM.xlsx-Max_Expressed_Gene_Achilles-Unnamed_15
Caption: obtained (in different cell lines) that are in agreement with Achilles data (Supplementary Data **1**)  Supplementary Data 1

Genes (6): MMUT, COASY, HMGCS1, SLC25A10, SLC25A19, HMGCS2
Column: 41467_2017_555_MOESM2_ESM.xlsx-Max_Expressed_Gene_Achilles-Unnamed_17
Caption: obtained (in different cell lines) that are in agreement with Achilles data (Supplementary Data **1**)  Supplementary Data 1

Genes (7): SDHB, SLC25A15, SLC25A19, ALDH4A1, ABAT, ATP5F1D, COASY
Column: 41467_2017_555_MOESM2_ESM.xlsx-Max_Expressed_Gene_Achilles-Unnamed_18
Caption: obtained (in different cell lines) that are in agreement with Achilles data (Supplementary Data **1**)  Supplementary Data 1

Genes (8): ABAT, ACADSB, COQ3, CAT, UQCRC2, GSR, CYP24A1, HSD3B1
Column: 41467_2017_555_MOESM2_ESM.xlsx-Max_Expressed_Gene_Achilles-Unnamed_19
Caption: obtained (in different cell lines) that are in agreement with Achilles data (Supplementary Data **1**)  Supplementary Data 1

Genes (6): SLC25A15, ALDH4A1, COASY, ABAT, ATP5MF, SLC25A19
Column: 41467_2017_555_MOESM2_ESM.xlsx-Max_Expressed_Gene_Achilles-Unnamed_20
Caption: obtained (in different cell lines) that are in agreement with Achilles data (Supplementary Data **1**)  Supplementary Data 1

Genes (170): GNPNAT1, HS3ST6, ATP5PO, ALDH1A3, MMAA, NDUFB7, ALDOC, PSAT1, ATP5ME, CYP21A2, NT5C1A, DUT, GGPS1, BHMT2, SLC7A1, SLC35C1, ACYP2, GPD2, SLC35A1, ATIC, ATP6V0D1, GPX4, CS, NDUFV2, IREB2, RRM1, SLC7A3, UROD, PDE1B, PCYT2, ATP1A3, HAL, AK1, PLCB2, CHST5, DPYSL3, GAPDHS, ALDH2, UEVLD, ATP6V1B2, PDHX, GFUS, HSD11B2, NME4, ATP5F1E, SLC17A5, SPTLC2, NAA10, TFRC, ACO2, PDE8B, UQCRC1, COX5A, NOS1, PTGIS, ACACA, MTHFD1, UGP2, CAT, PRDX1, NUDT12, ATP6V0C, FDPS, ABCC9, PFAS, GPI, AK3, UQCRQ, OGDH, GUCA1A, FUT9, SLC7A5, SLC4A7, NDUFB10, GLYCTK, NDUFA11, ACSL6, TYMS, PAFAH1B1, ACAD9, PLOD3, SLC17A2, DGKD, GSR, CYP1A2, MTHFS, HSD3B2, PKLR, BSG, PIK3C2G, PLD1, FLVCR1, ATP1A1, ACLY, NDUFS7, CEL, AGL, ARG1, GLB1, AMD1, SELENOI, CYC1, MTHFD2, UQCR10, ASNS, FASN, B3GAT3, PLCG2, NDUFAB1, ATP6V1C1, PLCD4, PHGDH, DHCR7, PIK3R2, SLC26A6, SOD1, SLC2A11, HSD17B10, NT5C2, SLC6A1, NDUFV1, GAPDH, ADSL, HEPH, PDE4B, SLC32A1, AHCYL1, SLC15A3, DDOST, ATP5F1B, DPM2, GPX7, GGT6, SPHK1, COX7C, ALDOA, PI4KA, DLST, LOXL2, PIK3CD, ATP5MF, CBR3, NNMT, HKDC1, GNE, SLC14A2, SHMT1, PIK3CA, PNPLA4, NUDT5, MAOA, NDUFS1, PLA2G2D, AGMAT, PIGK, NDUFA10, ETNK2, UGCG, TXN, ATP6V1C2, NLN, RRM2, PDHA1, ABAT, SCD, NMNAT3, MVD, SOD2, CDIPT, CPT1C
Column: 41467_2017_555_MOESM2_ESM.xlsx-Achilles_essential_genes-Unnamed_1
Caption: obtained (in different cell lines) that are in agreement with Achilles data (Supplementary Data **1**)  Supplementary Data 1

Genes (73): GLUD2, GUSB, TPSB2, SULT1A3, TPSAB1, BAAT, AKR7A2, ACAA2, CHDH, UGT1A9, GGT1, SLC22A2, AMY1C, ACACB, PPA2, SLC2A14, UGT2B15, AMY2B, UGT1A8, DHRS4, SLC19A3, AMY2A, PDE6A, TPI1, RPE, ACACA, GLUD1, UGT1A5, CYP3A7, UGT2B11, SLC12A6, CYP3A5, AK4, AMY1B, SLC6A8, SEPHS1, GGTLC1, ATP6V1E2, ALG1, PSAT1, AMY1A, SLC7A5, PDE7A, ADH1A, UGT1A10, GCLM, AKR1C1, UGT1A4, TYR, UGT2B10, GFPT1, FOLR1, ADCY2, NT5C1B-RDH14, UGT1A3, SDHD, PGAM1, UST, SULT1A1, PI4KA, PRODH, SLC11A1, SUCLG2, DGKG, PIK3CA, MTHFD2L, CYP2A7, KYNU, PIK3R1, MTHFR, FGA, ALAS2, UGT2B7
Column: 41467_2017_555_MOESM2_ESM.xlsx-Achilles_non-essential_genes-Unnamed_1
Caption: obtained (in different cell lines) that are in agreement with Achilles data (Supplementary Data **1**)  Supplementary Data 1

Paper: PMC5587678
